Paper: PMC11053334
Source: Rummagene, which extracts columns of genes from supplementary tables. Genes are given as human symbols even where the study used another organism, and not in the table's order.

Column: main.nxml-Table_2-Unnamed_7
Genes (30): INPP5A, CCDC77, ANKRD10, BTBD1, USP10, STX4, MRTFA, TRA2B, PPP1CB, SERP2, ADCY5, EPB41L4A, CERT1, CAMK2N1, NOD1, RPTOR, DUS2, RPL39L, LRRFIP1, ST3GAL6, PPFIA1, SDIM1, ITGA4, CLU, THSD7A, TMEM229B, SUN2, ZFPM2, TYW2, ATP5MK

Column: mmc2.pdf-10-Unnamed_4
Genes (23): ADCY5, ANKRD10, NOD1, CAMK2N1, ITGA4, ATP5MK, TMEM229B, XK, TRA2B, LRRFIP1, USP10, CCDC77, THSD7A, SDIM1, ST3GAL6, SERP2, PPP1CB, EPB41L4A, RPTOR, RPL39L, CLU, CERT1, DUS2
